Paper: PMC10279785
Source: Rummagene, which extracts columns of genes from supplementary tables. Genes are given as human symbols even where the study used another organism, and not in the table's order.

Column: main.pdf-3-Unnamed_0
Genes (5): C3, C4A, C5, C6, C7
